Paper: PMC5498047 (part 1 of 2)
Source: Rummagene, which extracts columns of genes from supplementary tables. Genes are given as human symbols even where the study used another organism, and not in the table's order.

Column: pone.0180418.s016.xlsx-Sheet1-S8_Table_M_rufoniger_unique_amino_acid_changes; pone.0180418.s020.xlsx-Sheet1-S12_Table_Sum_of_the_PROVEAN_scores
Caption: function altering by the protein variation effect analyzer (PROVEAN) software (variant score ≤ -2.5; **S8 Table**)  M. rufoniger unique amino acid changes.(XLSX)  Click here for additional data file
Genes (2117): ADNP2, CCNI, CSPP1, RPN2, OR2B11, ECM2, NRDE2, ALG14, TGIF1, ACBD3, LRRC32, PRR5L, ANGEL1, NDRG1, SECISBP2, MAP9, RAD17, GPR22, DUOXA1, LEO1, FAM161B, ERICH3, MIS18BP1, MTTP, ELL3, ATF4, IRAK2, MEX3C, NOX4, INSYN2B, MTPN, PLPPR5, SYTL5, OPALIN, PGAP1, STIL, TANK, DNAJC16, CMKLR2, C3orf70, SMU1, MNMIP1, TMUB1, ALG1, SUN2, MYLIP, ELK4, SFRP4, SAMD7, METAP1D, TXLNB, CER1, EFNA3, OGFR, DCAF17, SFTPC, ST6GALNAC6, GTPBP1, NUP205, PYGO1, CYP26A1, LMO7, DRD1, METTL17, NUP37, CEP295, GBX2, EEF1AKMT1, TBKBP1, TMEM201, C2orf42, AKAP11, ZNF213, SPATA18, KRT23, SYT14, F3, VASH1, PRPH, NKTR, STYK1, RNF5, METTL21A, SLC35F6, ADNP, CMKLR1, TRIP11, UBOX5, SCARF1, ZCCHC17, UTP15, CHDH, SH3PXD2A, TMEM218, CAVIN3, RABEPK, CYP7A1, CTNNAL1, SLC2A8, LRRK2, TERB1, ADPGK, CNTF, CEP68, LRGUK, RABL3, TPMT, TESK1, ATG14, FOXM1, SMARCAD1, CCNB2, TRIM7, NRROS, SLC30A10, FUBP3, SCAF4, HR, CLNS1A, SALL2, NUP160, SCARB2, EEA1, SLC35A4, SPATA46, CWF19L1, RTN4IP1, UBE3B, TMEM68, GCLM, PTK7, POF1B, KIZ, POFUT4, GPR4, OTOL1, MICU1, KBTBD2, GPC5, ZBTB22, RGS1, DLG5, CDRT4, BECN1, B4GALT4, SIRT7, LTBR, BCLAF1, HMGA1, NSFL1C, TM7SF3, DHRS7C, AGL, SPDL1, IDNK, ARSA, NFKB1, WIPF2, PTX4, FBXL5, WDR33, GGT7, SPG11, FGFBP1, NUDT2, UQCRC2, TGFB2, CASQ1, JAML, HTR1D, RAI1, AKAP9, MN1, BMP2K, TMEM213, BTD, CCDC60, CFAP45, EGFLAM, PTRHD1, GLO1, ALG11, CRYM, FOXRED2, PPT1, RNF146, BYSL, TBC1D19, MSTO1, RAB11FIP2, ELF5, BCAP31, SRPRA, KLHL38, TEX15, MUL1, UBA5, CIAPIN1, LARP6, PRRG1, ODAD4, WRN, UTP3, SHC3, FEZ1, NRG3, ZDHHC14, RUSC2, FOCAD, UEVLD, UBE2T, G6PC3, SMC2, ZMAT5, NCAPG2, MAP3K8, DTWD2, ARID3B, CPEB1, SPCS2, DNAJC13, MOGS, FAM120B, MLXIPL, TRMO, BPNT1, ERLIN1, SNAPC2, RNF170, CNOT1, TCHP, THRSP, PLEKHG1, HOXD1, VIPR2, COL10A1, SERINC5, BEND3, TRPS1, MADD, SLC35D4, ZNRD2, APBB3, CMPK2, ATG4D, CCR4, IMPG2, RILP, AGBL5, AIP, CCDC158, CTSO, FAM217B, CCN1, ARMH1, KLF6, SLC35B4, AK7, RUNDC1, ANXA6, PEAK1, SLC51A, ERMAP, SH3YL1, TRANK1, GALNS, FAM135A, FGL2, RBKS, EVC, BACH2, GATA4, FAM193A, B4GALT7, PDLIM1, ITPRID2, ZFYVE1, DIPK2B, FBXO36, LPAR3, ST3GAL2, HMGCR, GPRIN2, RFX7, SLC30A9, SYPL2, GNPTG, CUEDC1, CABP4, GMDS, PFN4, NBAS, CARNS1, TBC1D31, FKBP15, SPRYD4, RTCA, MARCHF10, SHOC1, NEK8, SERPINB7, GABPB2, PGAP4, ADRA1A, PGM3, MRM1, GCLC, PRR16, GLIS3, CAVIN1, TFAP4, BPTF, PTPRO, FXYD1, TEP1, KRT12, FBXO40, OR4K2, LRRC30, MSH6, E2F7, RNF24, ZDHHC12, TOR1A, ANKRD50, ALDH16A1, STOX2, DCLRE1A, CDKL2, RASL12, NEXMIF, SYNGR4, CCDC85A, HLCS, NAGA, GPR3, CLPX, TMED4, FRMD7, MGA, IPMK, CEP83, ATXN7L2, GFRA1, TASOR2, EXT2, FBXL18, HM13, MAMLD1, STRA6, MAML3, LMX1A, GBA1, ERRFI1, ZNF653, MTMR10, EIF3A, PNPLA1, SRCAP, ASB9, RAPGEF1, SLC25A26, SAMTOR, NEK1, KLK13, COL19A1, TNRC18, DDO, TMEM239, VRK3, CALB2, RPAIN, C6orf163, MIGA2, USP8, TTYH2, MLH3, CASC3, COL9A2, TAS2R3, GPR161, SLC2A10, GIN1, CIMIP1, MYBL2, UBE4A, SLC7A6OS, BLM, EIF3I, PPP4R2, PHF20, HELZ, MOSPD2, LTV1, GGNBP2, NELFA, QRICH1, LCOR, SH3KBP1, METTL24, PRMT2IP, MINAR1, SH3BP2, PIGM, AFG2A, LARP7, WDR11, NR2E3, GRAP2, SLC29A2, TBC1D24, CLDND1, YLPM1, ZNF236, PREB, TRUB2, POLRMT, TTC39C, HTR5A, ANKRD31, AP4M1, C19orf25, AREG, BRCA1, USF3, PTPN12, TXNDC12, HAUS4, LYPD6B, PDLIM5, ENDOU, RNF43, ARID4A, UTP4, LTN1, ARMH4, DCK, GPR156, IL17A, ZBTB38, TERB2, THADA, MAP7D1, FAXC, FBXO4, BOP1, PELO, IFNLR1, BSPRY, RETREG3, CAMTA2, PROSER2, CCDC191, CREBRF, RNF26, PNKP, C14orf93, SLC46A2, MEF2A, SLC26A7, RAD9A, ERP44, NHERF4, LMBRD1, TEKT3, TNFRSF9, DNAAF2, FGF5, CRACDL, WDR17, RTTN, ASXL2, ASCC2, CRYBG3, PIGB, LMBRD2, FSTL1, TAC1, MUSK, SDCBP, TSC22D4, DOT1L, EREG, GCN1, CRIM1, PLTP, WDR46, SNRNP25, EXOSC7, KCNK2, CATIP, SLC10A1, C2CD2L, RAG1, RSU1, SLC35B3, SCAMP3, KANSL3, EHHADH, SYT17, RRBP1, PPM1H, DNAAF10, ITGBL1, CTCF, ZDHHC22, TPGS2, CLINT1, SERPINI2, FOXN1, NDUFAF7, RAD23B, PTPDC1, ADGRF1, SLC25A28, MAP4, RNF44, EXOC4, ERCC6, SRF, IP6K3, DTWD1, MYRIP, APEX1, GPRC5A, CTCFL, FYCO1, TSC1, MTMR11, REPS2, SLC30A5, PARP2, PLEKHA8, CAPS2, TAT, ZBTB32, EGFL6, DAG1, PIK3CG, ABCF1, PFAS, NOM1, KATNAL2, FAM180A, AFDN, OAT, GART, SLC24A1, DBNL, STXBP4, EME1, SUPT7L, BMP4, NNT, RAB39A, AFTPH, LZTS3, WDSUB1, FAM53C, ZNF639, ADGRF5, MRPS23, UNC13D, NUP42, RNASEH2B, FHL1, TCP1, SNX27, RCAN3, RAVER2, PCM1, ATOSA, MATN1, FGG, FAM234B, TTC5, GUSB, WARS2, MRPL10, PRL, VCPKMT, WRAP73, PLA2G3, TNF, CIAO3, UBQLN3, EFCAB11, ARHGAP27, PATL2, TBPL2, RTF2, TTLL5, SMO, RIF1, DAZL, RUNDC3B, EIF2B2, C8B, FBXL4, NFAT5, SLC25A40, NLRC5, TMEM209, AMOTL2, PLA2G15, FIGN, LPGAT1, NDUFA12, HTRA4, COPS3, C1QBP, SLC35E2B, BCLAF3, AFF3, ZNF513, STARD7, PPP1R42, POLQ, FANCC, TYRP1, CD68, LPP, TTK, WSB1, YTHDC2, NAB1, SMG6, ST3GAL6, IDH3B, TMEM156, SLC35A3, CYP2R1, ARL6IP6, HFM1, PRSS35, CGN, TMEM50B, GFAP, ACTR10, NME8, CKAP2L, PHF12, RACGAP1, GCC1, ZDHHC24, NEMP1, CDC7, CYSLTR1, TDRD7, YJU2, NIFK, NPAS4, CFAP210, IRAG1, GRXCR1, FHIP1A, OLFML2B, NUDT9, TMEM37, SNX11, RNF180, ECHDC3, EBPL, SBSN, SLC24A2, PDLIM3, NOP14, TEPSIN, FBF1, RAD50, NEDD9, UBXN10, CREBL2, RFTN2, MTERF2, EPB42, LRRC40, RNF32, BLOC1S2, RNASEH2A, AEN, ZKSCAN5, LRR1, TASL, KIAA1143, C2orf76, PPP1R3A, PNPO, ANKRD6, NAE1, SCRN1, TMEM115, COPS7A, C16orf86, RABEP2, IL20RB, SEBOX, SLC25A31, WIPI2, UTP23, POLR1E, LMOD2, PCNT, TXN2, TATDN1, GSAP, DBR1, SETBP1, BOD1L1, HOGA1, ANKRD35, ENPP6, PTPMT1, SUSD6, CCT7, TMEM161A, THNSL1, ZIC5, PEX12, NCSTN, HACD3, SLC22A7, EXOC3L1, ANKRD33B, HIVEP2, CABCOCO1, RPL35, POLD2, ATXN7L1, STX4, GLDC, DAW1, NOL7, LRRFIP2, SEC22A, RAB27A, AMBP, KGD4, DDIAS, ZDHHC4, TRERF1, PLA2G6, NUP85, DRC10, GPR137C, PPIL2, NSRP1, DCLRE1B, GLP1R, DEPDC7, BUB1B, EXPH5, ARHGAP6, CEP290, TANGO6, APOA4, ANGPTL4, CCDC68, BCORL1, SERPINA7, MCCC2, EIF5A2, POLR1G, PARL, FOXP4, HAUS3, ONECUT1, CHST3, RRN3, ZSWIM1, NEMF, LRRC72, INHBC, SEC22C, EGR1, STBD1, SACK1F, NPR3, RAB11FIP4, PDZD2, FAM184B, PNN, L3HYPDH, RABGGTB, RAD18, TYW3, PRUNE1, LMCD1, TTC19, SDHC, SEC16B, POP5, NPPA, CENPI, SLC30A7, TECPR2, CCDC62, PCARE, PSMD5, SPRY3, ZNF436, WDR81, UNC5CL, CALN1, CLCN7, ENKD1, SCAMP2, FOSB, CLN6, MARF1, EEPD1, SYT13, RAPH1, TACR1, KIAA1328, BTAF1, HECTD4, GPR6, GJB6, PAXBP1, TPR, TTC14, COL16A1, MC3R, DPH7, SIAE, NYAP1, ZNF341, CROT, QRFP, BCL9, RAD54L, LURAP1L, HSD17B2, ZNF395, BCO1, CCDC184, ERI2, POMGNT2, STAR, EPB41L4A, ZNF638, PRKCSH, DCTN3, NEURL4, ACBD5, GCM1, MOCOS, ASB11, SRD5A3, TTF2, DBX2, RPTOR, POU2AF2, STON2, BICRAL, NAGPA, MED30, ZBTB9, CCDC148, LPCAT4, CCNT1, UBN1, CRAMP1, LRRC34, ZNF106, MOV10, ZMYND8, CDC42EP4, SNRPD2, MCM9, GPR180, TMEM116, ICE1, HPS6, CEP78, ADSL, FAM135B, TMED8, TMEM131L, RNF207, FDXACB1, SMOX, KCNF1, POLR1C, ZNF281, TTC1, USP6NL, ARHGAP25, IL1A, BHLHE40, SYDE2, CCDC92, KANSL1L, PLA2G12B, GEMIN4, ASB4, MAP10, DNAJC18, AKAP5, CYP27B1, FCMR, HTR2B, TMTC4, RAP1GDS1, MLANA, ZFHX2, IL31RA, NUMA1, TRIM63, MRM3, CCDC89, TTLL7, CARNMT1, EXOC3, CDIP1, WDR54, DNAJC4, PRSS23, DBN1, HUWE1, PMFBP1, ZP2, CDCP1, RBM26, GPR139, HSD11B2, ACE2, GASK1B, NXPH1, C7, ESPL1, DCAF5, SMYD4, LEPR, IRX4, HINT2, FRMPD4, UQCRFS1, IPO9, LAMP1, NHLRC2, STARD9, TBC1D5, BOC, CFAP70, NEFH, COG7, CDK5RAP2, PKP2, PLBD1, RELN, RIMS3, ZBTB40, HARBI1, FOXRED1, FBXO10, TCF23, BFSP2, PLIN2, WDR91, IHH, SPAG1, TAS2R40, HSF4, TFB1M, KIF24, SLC50A1, GMNN, PLEKHA7, CFAP36, KRTAP16-1, MFNG, KCTD9, SERPINE1, GLG1, CCDC136, VPS8, NGDN, RREB1, COG4, ALKBH2, NIPBL, ALCAM, FLAD1, VIT, ANKLE2, JPH4, PRMT7, LRCH1, STMND1, CTTN, PSMB4, ZNF142, WHRN, PTPRCAP, ZBTB8A, RPL4, TRIM13, DCLK3, HEPACAM, PIKFYVE, FBXO43, TMEM233, E2F8, PHF3, WNT6, ATF6B, ALPK3, PARP10, GLOD4, SNX10, CDK5R1, EXOC8, EIF5B, HIF1AN, BMS1, PPRC1, HIPK4, RHOU, SCFD2, CCDC39, PYCARD, INTS5, TBX20, XPNPEP2, SOCS7, CCDC18, RBM6, IFT80, AATF, ADHFE1, C1orf74, MYLK, TRMT13, CYP11A1, NAALADL2, ZNF512, ZCCHC3, NFS1, PNPT1, MED24, GSDME, IL33R, NSMAF, OGFRL1, LRRC24, FAM184A, AMT, TJAP1, OS9, LAG3, TMEM186, NOB1, IBTK, AP5B1, ITPRIPL1, METTL18, ZNF318, SPEF2, MEPCE, ADCY9, KATNBL1, SNX31, MED17, BICDL2, CTSS, CHGB, RPP40, GAB1, AMIGO1, OR6B1, HEY1, DHX9, FRS3, DTNBP1, ETAA1, GRK1, CTC1, DBX1, ATG7, INO80D, SLC23A3, ENDOD1, SPATA7, COIL, SLC35F4, CCDC28A, TOM1L1, XRN2, IPO4, WNK2, DPAGT1, TLR3, CENPE, WDR41, FYTTD1, CREB3L1, HECTD2, HPS1, PLAA, RNPC3, COL9A3, CRTC2, SLC39A7, BPGM, CYP24A1, FRMPD1, SH2D5, PLPP5, CCT4, FKBP3, AGXT2, RPL7L1, KLF10, SH3D19, POLL, PROSER1, IFT57, RANGRF, ZNF407, VCAN, PURG, NHSL1, ENPP4, ZBTB44, NUF2, KIF20B, BICDL1, HYKK, LUM, USP40, VCPIP1, IL18RAP, RAI14, CALR, DSTYK, LIG4, GHSR, RBM47, SSH2, CEP350, CCDC167, HPGD, NIBAN1, MAP2, CD74, AUNIP, MYOT, SPATA20, ANP32A, SPATA25, SEPTIN1, MED11, REEP2, RNF212B, EXOC1, UTP6, TM7SF2, COX10, LRRC18, MDN1, LMAN2, TSPAN12, PLEK, SCP2, DTX2, KCNK10, SKIC3, TCF25, IL18R1, CRYBA1, GRPEL1, GPI, KIAA0825, CYBRD1, ALOX5AP, PRDM10, ASH2L, CCDC157, GAREM2, PLGRKT, LONP2, CABLES1, TCF19, U2SURP, GNL3, PIGO, HIVEP3, REV3L, GPR162, AVEN, POMT1, KLHL18, MED28, LAMB3, APOE, PSME4, TTC27, CDC42, SLC7A9, NISCH, PEX6, BRS3, SPEN, ARRDC2, TEX10, DCT, GPR137, PIR, SHD, SEC62, MAP3K19, TSTD2, PRDX3, OLFM4, NFIL3, KLHDC9, HBS1L, SLC60A1, TMF1, SERTAD1, MASTL, SDCBP2, DNAAF11, ZNF148, MYLK4, VWC2L, ACOD1, SPPL2B, CSDC2, C1D, MEIOB, PCSK7, ELAC1, NCBP1, IFT172, TRHR, TCP11L2, POLA1, SCG3, RPL7A, GNRH1, SLC16A3, IRF8, TKFC, CA7, TONSL, LRRC55, CFAP119, CCDC15, NFKBIZ, EIF2AK4, MKRN2OS, TSPAN1, ARHGEF37, RNF133, NOL12, MTCP1, POLA2, TMEM45B, TOMM40L, PLA2G2E, OLFML2A, TMEM229B, SIK3, SLC13A3, EFCAB14, METTL1, GATAD2B, AASDH, PDE12, LIPC, NDUFB11, ACSS3, PTRH1, BKGD, RASSF5, CTU2, GHITM, PIGV, ACP2, XPO6, ELOVL5, MIEN1, GPATCH1, HES1, PRX, CRAT, B3GALT4, TROAP, GPR68, FGF10, PPM1D, MADCAM1, SHTN1, WASHC4, FARSA, ACSF3, ASPN, DDIT4, AGK, SPINT1, POMGNT1, GAB2, RELL1, IGFBP3, MROH9, RAD51B, NOD2, GPR155, OCLN, HOMER2, SLC45A3, PISD, RAD23A, MTG2, C1orf35, PM20D1, DMRTA1, POLB, WHAMM, POLK, CHST2, SMPD4, PSMA1, DISP3, SP4, CELA3B, CCDC25, TET1, DYNC2I2, GLRB, GPR75, MARCHF8, FLT3, OR51E1, FEZ2, ADAM17, RAB11FIP3, SCAP, RBM19, CAMSAP3, CEP164, TSPAN33, SUSD5, RND3, SYNRG, VWA2, SLC35F2, TTI1, MYCBPAP, TMEM87A, ARFGEF3, NYNRIN, RAVER1, ETS1, CCDC91, TSNAXIP1, CCDC186, ATXN2L, MATN2, TATDN3, CAMKV, CLHC1, CRHBP, BMP15, MSH3, ORC4, DUSP19, C2CD5, LRRC19, POMK, THPO, ARFIP2, NRIP1, EMC9, AQP11, PHF7, NUFIP2, TBXAS1, OVOL1, NFATC4, TECRL, MAP3K4, RALB, ASXL3, RRP9, F5, EXOC5, AHI1, ISX, GLYCTK, CCNB3, F9, THOC5, SH2B1, MUC1, CYB5R4, CLEC4F, FXYD5, RRP15, NSUN6, PLCZ1, RAD21L1, COMTD1, TTC3, MGAT2, CTXN2, PHEX, PSMD6, ATR, SYNDIG1L, HOXB1, HROB, ALDH6A1, NEU1, ANKIB1, EPN3, GPR37, GOLIM4, RASSF10, SLC45A2, FEN1, PSMF1, MGAT3, TRIB3, SH3PXD2B, SMG5, ZC2HC1C, SIX4, DAGLB, NCAPD3, ADAR, VWA8, ZNF821, SRBD1, CLMP, MTBP, IKZF3, IL21R, SERGEF, CD86, DCTN1, LMOD3, GJD2, OR51E2, CDH16, SDF2, ZC3H14, GPRC5D, QSOX2, MACIR, KIAA1614, CEP250, SPHKAP, HTT, SETD1A, PROM1, RB1, SAAL1, CPAP, RNF141, CFP, MPHOSPH8, NPRL3, WDTC1, EMID1, ANKRD66, POFUT3, RPRD2, MKKS, SLC36A4, MRPL28, VAPB, PUS10, SLCO5A1, LINGO4, CYB5R1, TMEM41A, HDX, RPS6KL1, NDP, GPALPP1, EDC4, MKS1, ACKR4, CHRNB1, TPBG, ENO4, CNPY3, TRUB1, GIGYF2, SACK1B, POP7, CRYZL1, INO80, DECR2, ATCAY, OPN4, TEKT4, PCCB, RUBCNL, MAP7D2, ALDH4A1, C10orf90, ZBTB3, NUDT22, TRAIP, CRPPA, TAAR2, PLA2G4A, MYO16, NLRX1, RNF8, INPP5J, AP5M1, EFNB1, FCHSD2, LRRC28, SGCE, NHSL2, DYM, EMILIN3, NIT1, RITA1, RAPGEFL1, SQLE, HSF2BP, DDX55, BPIFC, ZNF703, PODN, ATOSB, NXPE3, WDR35, PRTN3, CATSPER3, LIG1, DDX27, ESF1, NWD1, RBM28, PORCN, TMEM117, EMILIN2, SLAMF8, ZFYVE26, SNCG, BAG3, EMB, CNPPD1, DDX24, POLG, NUP155, ZBTB24, CCDC172, NF1, CEP120, MFSD6L, CD38, SHLD2, SFN, PTPN5, SCARA3, IER2, ENKUR, PPP1R16B, RTN1, MC2R, DUSP5, GYG1, MSL2, C10orf105, ITGB1BP2, FAM169A, HORMAD1, TLR2, FNDC11, SLC35C1, SLITRK1, CEBPZ, HAUS5, AUP1, BARHL2, SCAPER, PSIP1, MBP, MRPS34, FGL1, PXN, SH3BP5L, NDUFAF3, CALHM1, B3GALT2, DTD1, FANCA, RNF130, LHX6, SLTM, AIRE, BCKDK, ARID5B, GSS, GORASP2, ZNRF1, FIRRM, NDC80, MLF2, SLC33A2, CDC25C, ACADM, ZNF598, BAG6, CRYBG2, CCDC81, SLC25A34, NEK5, ZFPM2, CDCP2, CCDC66, BEND6, TRIB2, KBTBD12, CAVIN2, ABI3, CIPC, F7, MEGF9, ABRAXAS1, DNPH1, OCA2, UROD, BPIFB2, AFAP1L2, NMBR, SLC19A2, GDPD2, OXSM, PEDS1, ASCC1, SETD5, DENND10, SYNC, NOC2L, POMT2, VGF, LSAMP, MC4R, ITFG1, ZBTB16, AZI2, MXD3, GATM, SYT16, TTLL4, GALNT15, KMT2E, LIFR, LRAT, ALKBH3, USP34, PDC, EXOC2, DHODH, MPI, AGPS, SFRP5, TNIP2, FAM227A, RIN3, SMARCAL1, CLCC1, SLC3A1, VRK2, SART3, RAD52, ANKRD12, EXOSC9, KMT5B, WDPCP, PGGT1B, RBM43, ZDHHC23, GDPD3, ARHGAP31, ZNF219, PROM2, EGFL8, LBR, XRCC6, PNOC, CNST, REL, DTHD1, CCAR1, NBN, DMP1, ARL4C, IL17RA, PEX11G, B3GNT4, UFL1, GPRIN3, ACTL7A, C1orf216, VPS72, VEGFD, OBI1, PRPH2, TTLL9, BBS2, NPHP3, CMTR2, ANKRD16, BCL6B, C14orf132, DRC2, PANX3, RNF139, NSUN7, TERF1, NOL10, ENTREP3, ATXN7, DIABLO, ACKR1, ATF7IP, DNAJC1, GPAT2, SLC35G2, VPS36, FYRD1, MRPS7, SPAG17, TNIP1, TMEM17, BNIP2, EEF2K, DIPK1C, GPR63, CLN5, IRX6, HDAC6, EIF2A, PPP1R1C, CCDC57, C5orf15, SS18, AP4B1, SLC25A27, TMEM62, PICK1, STAT6, ZNF622, DDX47, MCAT, GLDN, A4GNT, PGP, CLMN, EARS2, MIGA1, JCAD, BCAS2, TCTN3, DTD2, P4HA3, PLRG1, CDKN2AIP, RIC3, ARHGAP11A, CACHD1, HEATR3, SLC31A2, TMEM41B, FUT8, EIF2B4, TMOD4, PDCD11, INSM2, ECD, B3GNT8, MGARP, SLC26A8, IFNAR1, E2F1, LCMT2, KANK1, NCAPH, GZF1, GOLGA3, KLHL27, FIBIN, EPHX4, SENP5, SLC25A35, CD2, ADGRG5, IL36R, CYSLTR2, GAP43, GPR149, HTR2A, SKIL, COL9A1, KIF16B, ARPC5, CRBN, ADGRL4, PALD1, CDCA3, IFRD2, IL10RB, PLAT, C16orf46, NCOA7, RTKN2, SPC25, UBXN4, USP14, NR3C1, TRIP6, ZNF462, ZCCHC24, CPLX3, ARID5A, EDRF1, NRG1, CEP97, CIBAR2, SOWAHB, SNX19, NCAPG, BPHL, OGFOD1, ZNF526, TMEM107, MEST, MRPL32, CDK10, SVOPL, ARHGEF40, FAM13C, ITGB1BP1, DBT, TUT1, PARG, FADS6, PACSIN3, TMC8, KIAA0232, WDR1, DNAI2, FBXO15, MAP3K14, SERPINB5, FAM168B, RPUSD2, RTN4RL1, FANK1, CNTRL, INKA2, CCNG2, MRPS31, CIDEB, UPF1, PGF, MTF1, KHNYN, PLAU, JARID2, SCG2, RSF1, TCF20, SLC5A6, FAM124A, TRIP13, RMDN3, SEC16A, ODF2L, TBX19, ARID4B, COASY, TAF10, SMCR8, RMND1, LSR, NWD2, INSC, ECHDC1, TMEM220, TPP2, ERP29, CCDC141, PLEKHH3, HSPA14, PDE2A, SDE2, XIAP, SUCO, PLPPR1, KHK, S100A13, DNASE1, TUBD1, TOE1, AGA, BIRC6, FAM234A, CRTAC1, TPP1, SH3BP5, AIRIM, MDM4, CORIN, WBP1L, SYNPR, AIG1, NPTN, OR51D1, HS3ST6, GCA, GPR176, C18orf63, GALE, RRP8, GPR152, DEK, PLAUR, MRPS6, PHGDH, MPV17, VPS37A, COA5, BORCS6, ASTE1, METTL26, SERPINI1, TOMM22, C9orf72, C19orf38, GPR83, SUSD1, ATG13, FGA, IP6K2, ANXA2, PRDM1, MPHOSPH9, KRABD3, CKAP5, BMPER, GP6, DNAI7, NSUN2, NPAT, BSX, AHDC1, NOP9, KCNV1, ZNF474, DCN, HEYL, TDRD5, SCAF11, IL12RB2, GGCX, CARF, MYSM1, MXD1, PLEKHA1, NXPH3, WSB2, ITPKC, PCBD1, TEX14, TMEM94, PTTG1, PPP1R17, FCHO2, METTL6, DOK3, REEP1, HSD17B12, FKBP14, POLH, RNF38, SLC5A7, DZIP1, ZIC4, HLA-DMA, NUP214, HEMK2, UPB1, TESK2, FOS, PLEKHM3, CDC6, NGEF, IST1, CEP112, KRT40, SLC10A6, SPATA19, SYCP1, LPXN, MSLN, GJD4, TM6SF2, LUZP1, ZCCHC8, TFEC, NUDT12, TEX44, ANKRD40, CLTA, PRPF6, MCMDC2, TRIP12, ABCB6, ISM2, WLS, DLAT, ST6GAL2, GPATCH3, MDC1, CCDC80, MINDY3, SPATS2L, ADGRG2, PSMB9, TMEM138, ADAD1, TGFBRAP1, UBE3C, UBR5, BCAT1, PIGU, ATXN10, RASEF, COMMD10, SND1, DNALI1, ZNF800, SRSF4, ARCN1, WDR36, GOLGB1, FGGY, ZNF385B, CD3D, COL15A1, TOX3, RNF123, FAM81A, SIGLEC1, HAPLN4, TPK1, LRRC49, MEA1, NAT10, ALPK2, COL17A1, LRRCC1, TBL3, AKAP10, MIEF1, NUDT17, GGH, RNASEL, RWDD2A, CDC45, KRIT1, SDC2, INVS, MORC3, TRAF3IP3, SLC26A9, PLSCR5, SLC39A13, PLEKHF2, JMJD6, RUNDC3A, LIME1, INTS7, SLC25A53, BDP1, ADCK5, ALLC, DNASE1L3, CCDC82, MEIOC, ASXL1, CBX6, MED14, TAF1A, RAB38, MRPL39, PNPLA8, STOX1, ACKR3, NDUFA2, CXCR4, RSPO2, ANO10, ISLR, TUBGCP2, ZBTB21, ACP5, GPR174, EIF2B5, CCDC85C, TCEANC2, TICAM1, DUSP29, IQCB1

Column: pone.0180418.s021.xlsx-Sheet1-Unnamed_1; pone.0180418.s022.xlsx-Sheet1-S14_Table_Sum_of_the_PROVEAN_scores_of_top_20_ranked_genes
Caption: analysis was carried out in the other Myotis bat species for comparison (Table 3; **S13**)  PROVEAN scores of top 20 ranked genes.(XLSX)  Click here for additional data file
Genes (20): MDN1, CPLX3, PTRH1, SPG11, SPAG17, ALPK2, LCOR, IPMK, BCO1, CCDC184, ARMH1, CEP350, PCM1, TMEM131L, HEMK2, NOC2L, MYO16, JCAD, OAT, WNK2
